Paper: PMC11322272
Gene lists read by software from the paper's tables and supplementary files (Rummagene). Names were converted to human gene symbols, whatever the organism studied; row order is not kept.

Column: 10238_2024_1454_MOESM1_ESM.xlsx-Table_2-Supplementary_Table_S2_Differentially_expressed_genes_in_Myeloid_clusters
Genes (2019): SETX, TNPO1, MIA3, KDM2A, EEF1B2, AKAP13, PRPF38B, PSMB11, HSPA1B, COX7A2, TDP2, KMT2E, VOPP1, YWHAH, STRN, FAM133B, LGALS1, EPB41L2, SET, FRMD4B, SLCO2B1, ASPH, SERINC3, CYBA, SERTAD1, KRTCAP2, RBM47, TBCA, FNDC3B, JAK2, PDIA6, SIPA1, ATP6V1A, TMED9, MYO9B, CEBPA, CD164, AOAH, RPL38, DOCK4, DENND1B, PFKL, BAG3, GAPDH, ROMO1, P4HA1, TMBIM4, PEPD, DNASE2, ID2, TIMP2, NFIA, RNASET2, ADA2, PTGER4, ITPRID2, ABHD2, GTF3A, COPA, ANKRD44, TK1, CRTAP, CNOT1, ANKRD11, ATP8B4, KDELR2, BRWD1, CYTH1, ATP6V1C1, RCSD1, FKBP4, NAV1, C6orf62, LPIN2, EFR3A, OAS3, PFN1, CHCHD2, SUSD3, ZC3HAV1, COMMD4, BHLHE41, TMEM109, MT-ND2, SMAD2, CACNB4, FILIP1L, CCDC47, STAT1, MVP, ZNF791, NAMPT, LIMS1, TACC1, MANF, GLO1, C2, SSH2, ARHGAP5, UTP6, RAB32, RAMP1, VDAC1, CCDC85B, BASP1, PTAFR, AFF1, GLRX, B3GNT5, RPS19, MAPK14, H3-3B, PRDX3, CLIC4, CBX3, TBC1D9B, CAP1, CCL4L2, ITPR1, IL18, PADI2, PHF20L1, ARHGEF6, NFKBID, TAGLN2, UPP1, LY96, CLEC12A, PLAAT4, MAVS, MAML2, BLOC1S1, SDC3, TYMP, SLC25A5, HLA-DQA1, CD55, STOM, PTMA, SRSF11, NIN, FOLR2, RAB31, AIDA, ANTKMT, ATP5F1B, MT-ND3, TNRC6B, TGFB1, ACTN4, RNF144B, EEIG2, RBMS1, RPL34, EIF4G3, BIRC5, RABGAP1L, HSPA4, IFI44L, VIM, RGCC, UBR5, FCGRT, ITGA4, ATF3, G0S2, NDUFS5, ARPC4, RALA, LPAR6, PSMB3, TLN2, RPA3, MTSS1, DCAF7, IRS2, RPL17, RPS5, MIS18BP1, HLA-F, DYNLL1, RPS26, PUM2, PLXDC2, KHDRBS1, COTL1, NCKAP1L, PIGQ, CTNNA1, APEX1, YWHAZ, DPP7, PDCD4, TUBGCP2, MT-CO3, SNRPE, HERC1, BANF1, BUB3, LDHB, CEP55, AKAP11, KMT2A, SHFL, PLA2G15, FAM107B, SORT1, NAA38, VSIR, PRXL2A, SMC2, ARHGAP21, CLIP1, C12orf57, TAPBP, HNRNPK, TAGAP, ACTR2, COX8A, VCP, PLSCR1, CSF3R, GNB4, CKS2, SCIN, SRI, ENTPD1, GSTO1, PER1, EIF4EBP2, CHI3L1, RPL32, OAS1, COL8A2, CALHM6, MTMR6, DRAP1, BTF3, EEF1G, RPL36A, LARP4B, TGFBI, SFXN3, ZNF106, SNRPG, KTN1, SPATA13, ITGAV, ENO1, RPL7L1, PTTG1IP, RAD50, CYFIP1, PGK1, PAPOLA, PLXND1, CD53, LAP3, PTPRJ, ATP6AP1, UBE2S, NRIP1, WDR82, ATR, A2M, SERPINF1, SLC2A3, MAFF, KLHL6, RAP1B, ITM2B, UQCRB, KIF20B, LNPEP, RAN, EIF3G, SCD, WNK1, GLG1, GTF2I, BEST1, RPS29, SRSF6, SEPTIN2, TES, S100A9, FAM120A, COX6B1, CMPK2, CH25H, NAA20, STAB1, CLEC7A, SMAP2, HLA-DQA2, ZNF331, CSDE1, RAC2, CFD, FCGR2B, SMC1A, POLR2J3, PSME4, UQCR10, DOCK10, TARDBP, RSAD2, MAGT1, ELK3, ST8SIA4, RPL12, SSR2, PLAUR, PGP, OSTC, RANBP2, KIDINS220, CPNE3, RPLP2, TIMP1, H1-3, LACTB, GLUL, TMSB10, COPRS, PAK2, SNX1, TUBA1C, ERAP1, BCAP31, MT-CYB, CHMP4A, CENPF, CD44, SNX21, MAF1, VPS29, EIF3A, DAB2, SATB1, TRPS1, EEF1D, PRNP, HMGB1, CRYBG3, PSMB9, FEZ2, ERGIC1, EIF4EBP1, PANK3, HLA-DMA, FMNL2, SLC31A2, SCP2, SMAD7, MT-ND5, ADRB2, UGP2, USP8, KLF10, MFSD1, MAPK1IP1L, ZFP91, ETFB, G3BP1, ABCA1, PLEKHA2, SNRPB, ADAMDEC1, BOLA3, SRGN, MPEG1, SOD1, FAM174C, OAZ1, CEP170, IL10RB, FES, ZYX, CTSV, ITPRIPL2, SH3BGRL, SUPT16H, REX1BD, SERINC1, ANKRD12, ABL2, PPP1R10, TBC1D5, IFI30, PDCD6IP, CREB1, HSPA8, FRYL, C3, MED13, PREX1, HLA-DPB1, HSPH1, LMNB1, MRPL57, MT-ND1, BCAS2, MON2, FEM1B, PPA1, WIPF1, VMP1, SSR1, MX1, RPS16, BCL7C, EML4, C1QC, ZBTB7A, F11R, TMEM51, CCND1, CACUL1, RPS10, TMED5, RAB14, NDUFS8, SERPINH1, HLA-DRA, PMEPA1, RASGEF1B, CHMP5, BACH1, GAS7, ECHS1, H3-3A, ALKBH7, PLEKHO1, RPL23, BLVRB, RPSA, FCGR3A, NHLRC2, CD74, SPI1, CD47, CD14, TAMALIN, NFKBIZ, ARL6IP5, ACP2, CD59, IER5L, OLR1, WDFY3, SCPEP1, SMPDL3A, ZFP36L2, S100B, TUBB, PA2G4, HIF1A, ZMIZ1, INKA1, TRAM1, RPL18, TRIR, KPNA4, MBP, SEC22B, CDK6, ARHGAP18, IFIT2, PGAM1, MAP3K8, PRELID1, EWSR1, VEGFA, WSB1, NF1, IER2, UQCRQ, FABP5, ARPC3, PHPT1, KLF4, PIKFYVE, PSME1, CHD9, NHP2, LHFPL2, IKBKB, APBB1IP, LPAR5, CIITA, RGS10, CCL4, GNB2, SLC40A1, MICOS10, RBPJ, SLC66A2, VMA21, HLA-DQB1, YME1L1, RNASEH2B, KIAA0930, MSRB2, PIK3R1, RASSF4, CEBPB, SLC39A10, SRSF2, SNRPF, TRIP11, TNFRSF14, FMN1, PLAAT3, ADPRS, MSN, PHC3, C12orf75, PLAU, TMEM107, PPP1R18, GRN, HSPD1, TPM3, SKIC8, ARAP1, HMGN2, LAPTM5, IFIT3, ITGAX, HSPA5, SMG1, POLE4, SRSF7, TGFBR1, OTUD1, NDUFB2, NME1, SRGAP1, DCTN4, ATM, RBM23, ALOX5AP, PALD1, TMEM123, PRC1, RAPH1, GAA, EGR3, LY86, CHCHD7, ANAPC11, SERPINB9, SESN1, ARPC1B, ZNF655, FAM111A, ERO1A, IRF7, MAN2B1, METRNL, SKA2, TCOF1, RPS15A, USP6NL, TNKS2, FCHO2, MYADM, PIK3IP1, TLN1, IFIT1, TMT1A, CACYBP, EID1, RNASE12, ARL4C, RNF13, MAP2K2, PDIA4, GIMAP5, PPP1R14B, PRKDC, VPS8, TMEM119, PKN2, LRRK1, PHKB, TUBB4B, ASAH1, METTL9, RPL36, PRRC2B, NDRG1, JPT1, ZFHX3, PHB1, NPEPPS, PTP4A1, IL13RA1, TXNDC17, PPP1R15A, MYL12B, MT-ND6, SAMD9, TMIGD3, SIGLEC8, KCTD12, MCOLN1, EFCAB14, IGSF6, FKBP2, SERBP1, CREG1, ARHGDIA, ANP32B, GNPTAB, IQGAP1, MTUS1, EXOC5, DNAJA4, GK, PLEC, XRN1, HIPK2, KLF6, TBC1D16, KLF2, CIAO2B, FKBP1A, ACTB, PLTP, TOP2A, GCC2, AKR1A1, UBE2L6, ALOX15B, HSP90B1, SSBP1, VSIG4, IPCEF1, UQCC2, KIF1B, PARK7, SMC4, GALC, C1QB, AIF1, HLA-E, ABRACL, CPM, PKIB, PDK4, HLA-DPA1, KDM7A, UBE2D2, CANX, SRGAP2, MICOS13, HSPE1, PTBP3, TLR4, ATP13A3, GGNBP2, PRKAR1A, SDC2, NUDT1, SPRY2, LAMP1, TGFBR2, ZNG1E, POLR2L, DCUN1D1, PRMT2, ERBIN, GOLIM4, NR4A3, RPL27A, PSME2, CERS6, GPR183, SPTLC2, BACC1, ANO6, HDAC9, TGOLN2, TSTD1, NKTR, NIBAN1, PLK3, DMXL1, CALU, MS4A4A, SAMD9L, FGFR1OP2, GPN3, TFRC, RO60, GSN, GASK1B, ZNF638, SKIL, DDX3Y, RPL4, NCOR2, PGLS, MBNL1, ABHD11, PHACTR2, ADD1, NDUFA13, IFI27, VPS35, STARD7, UBXN7, ACSL1, ANKH, ATP5MC1, MPP1, UBE2L3, PHF3, STK4, HLA-A, FKBP15, HES1, PSMC4, SLC1A3, PALLD, PSMA3, LCOR, SRP9, DDX21, AZI2, MAFB, IFITM2, EIF4G1, ACER3, RPN2, WASHC4, CAST, PSMA7, TMEM65, PTTG1, POU2F2, ITGA6, ANP32E, HNRNPU, COX7C, RPS15, ARPC5, DDX60L, CD63, LRP1, HADHA, CSGALNACT2, SRSF3, ARHGAP26, LILRA2, ZFP36, EGR1, SERPING1, DAPK1, TNS1, ALDH2, DDX17, SHTN1, NDUFB3, SNX2, PHF19, JUNB, RHOQ, LARP4, AGO3, NUCKS1, EMP3, HK1, SLC25A24, SOAT1, RGS11, CXCL3, MRPS18C, TBC1D1, ATAD2, HIPK1, PSMD8, SPPL2A, RTCB, ATP5MC3, COPS9, RPL27, PDIA3, GNS, ROCK1, MT1X, NUSAP1, POLR3G, RAB5IF, NPIPB5, HSP90AA1, DBI, VAMP5, ZYG11B, RIF1, RNASE1, RASSF2, EREG, ATXN1, TNFSF13, TNFAIP2, HDLBP, UBN2, MCTP1, PFKFB3, IL1A, TAF7, BLTP1, CAPZA1, FMNL3, MNDA, TUBA1B, PIH1D1, SLC4A7, DBNDD2, DDX5, TPD52L2, ADPGK, NDUFB7, GLDN, SRSF9, RPS25, BCL2A1, CLEC2B, APPL1, TPP1, CPEB4, STT3B, MZT2A, CELF1, SWAP70, CCNH, RPS17, NSD1, BIN1, LIPA, LGALS3BP, APOBEC3G, NFKBIA, CDK1, CYBB, APRT, ATP9B, SLC15A3, LRRFIP1, PTGES3, FN1, RNASE11, JARID2, TALDO1, FBXL5, ETNK1, DNAJB11, REST, PPDPF, TWF2, COXFA4, RUFY3, PFDN5, GM2A, ADAM10, DOCK2, NHLRC3, RPL37A, VCAN, HLA-DOA, GPR137B, RAB12, NBR1, ABCG1, VASH1, TMPO, CNDP2, EIF5, SMARCA5, EPSTI1, LSM3, NAA50, EVL, SCARB2, EPS15, BOD1L1, SELENOK, BTG2, LIMD2, IFRD1, TSPAN4, NRP1, PHF21A, HLA-DRB5, MT-ND4L, FUCA1, PIAS2, SPRED1, NCEH1, PRP4K, SNRPD1, RNF217, WASF2, YTHDF3, MBD2, SLFN11, TCF25, FMNL1, YWHAG, GLS, ACY3, TMEM258, MXD1, RAB8B, VMO1, PANK2, CXCL2, NAIP, CTSS, H2AZ1, RPL5, SNX13, TPT1, SYNDIG1, TRIM56, F3, FIS1, UBL3, TMEM167A, TUBA1A, SAMSN1, ADAM9, LSM5, IL1B, SPRY1, SIGLEC10, PIM3, NUP58, PDXK, HECA, ZFAND5, WWP1, SNX27, CPSF2, DDX39B, NUCB1, SGK3, EMB, KLHL24, GPR65, IRAK1, CXCL8, ATG3, TPM4, MTLN, PAG1, MRPL52, AHNAK, TOR1AIP2, SERPINE1, RAB10, BIRC6, HMGA1, IDH2, NPC2, PPT1, PPP1CB, RAD21, GIT2, RNH1, ITPR2, CNIH4, CTSD, GATAD1, CLU, S100A8, PHLDA1, RAMAC, PCBP1, TNFRSF1B, RPS21, ATOX1, ISCU, HSBP1, FSCN1, NACA, MAF, SELENOH, ADGRG1, NCK2, NAGK, EIF1, RPS12, PDS5A, RSRP1, PDGFB, GIMAP1, USP9X, SNX6, TRIM38, CCT2, GADD45B, SON, PSMD14, TLR7, CCDC88A, SLBP, DUSP3, IFI35, ZKSCAN1, FCER1G, COMT, CCT5, SGK1, JOSD1, HEXA, STK24, RCBTB2, CUX1, MT-CO2, CCNL1, HLA-B, SDF2L1, HNRNPAB, RPL28, TBL1XR1, CCL2, BSG, PCLAF, FRG1, YIPF4, SLC25A37, ITSN2, GDI2, F13A1, FRMD4A, SELENOP, USP15, TMEM156, IER3, FKBP5, CLCN7, GNG10, MEF2A, NIPBL, ARL5A, TLR3, MYL6, SEPTIN6, FOS, LCORL, AP2S1, LILRB3, TTC7A, KDM5A, IFI6, RGS19, TYMS, MR1, ITGB1, EIF1AX, MARCKS, LMO2, FNDC3A, TUBB1, PLEKHO2, LPL, CKAP2, P2RY12, TMEM33, ERAP2, PDE3B, CORO1A, LARS1, DTX3L, ATL3, SPEN, IGF2R, RAB7A, USP1, PUM1, JAZF1, PARP4, HLA-DMB, NOP53, NECAP2, HMGB2, DMXL2, PSAP, FOXP1, ICAM1, GALNT7, RBMX, CALM1, IDH1, HNRNPDL, LGALS8, IL17RA, LYL1, SP100, PHIP, USP53, DEK, TRIM22, RAPGEF1, UBA7, TXNIP, NDUFA12, HLA-DRB1, RHOB, MDM4, CBX5, SLC11A2, NDUFAB1, IVD, UBC, PLAC8, PICALM, LCP1, CTTNBP2, TSNAX, ATF7IP, CHD1, PDE4DIP, PTPN2, CARHSP1, LDHA, BID, EPC1, HNRNPH1, TTYH3, TRAPPC5, LMNA, HSPA6, SMARCA2, PLD3, CREBRF, RBM5, COX20, GPR34, RNASE2, SRGAP2B, HLA-C, EPB41L3, SRRM2, CNPY3, VAT1, TIMM8B, PPP4R3A, PPIA, SAP30, CSNK2A1, NOTCH2, ENPP1, RPL7A, ZDHHC20, HNRNPA3, OTULIN, HERPUD1, AP1B1, CAB39, RANBP1, DENND3, MRPL51, HNRNPL, FLNA, NUMB, FOXN2, HTRA1, P2RY13, CTSB, SNRPD3, GRB2, RPS27, DHRS7, TMBIM6, FPR1, ADAM17, REEP5, SYK, HSPB1, ARF6, CD163, RPL3, ELF1, FTH1, MORC3, CTSZ, CLIC1, ZNF207, H2AX, NSF, ZFYVE16, MS4A7, EDEM3, NR4A2, HMOX1, RPS4Y1, SFPQ, KMT2C, NIFK, RPS20, VPS13C, RBBP7, MX2, UBA6, SBF2, OGFRL1, MYH9, CARD8, RBIS, ETS2, PTPRE, PTAR1, HNRNPR, CTDSP1, LSM4, PKM, S100A6, UHMK1, KYNU, NUDT3, HNRNPA0, PTP4A2, KCTD20, RPL35A, COX16, NR4A1, DIPK2A, PRR14L, GBA1, LMO4, DNAJB4, YBX1, THRAP3, RBX1, ARL6IP1, HSPA1A, PET100, IFI27L2, SHISA5, UBE2K, TCF12, GNB1, CELF2, FOSB, PLXNC1, LGALS9, GPNMB, KCNK6, CSK, SFT2D2, SUMO3, TMX3, MMP2, TMOD3, CZIB, SLC2A5, EPRS1, FGD2, LGALS12, BCLAF1, CERT1, BMP2K, SEC31A, PRDX1, ANKHD1, LARP7, PRKCD, DST, MAP3K2, CORO1C, MAP1LC3B, UBE2G2, WDR74, C1orf56, UBL5, TNFRSF11A, MGAT4A, ATP5MJ, C5AR1, PHTF2, EIF4A3, LPGAT1, EEF2, HNRNPUL2, NUPR1, EGR2, SNX10, SLC16A10, LST1, NDUFS6, TNFAIP3, ANXA5, TXN, ZBTB16, PIK3C2A, LILRB4, ADGRE2, FAM149A, SLC35F5, LASP1, SNRNP70, HCLS1, PECAM1, HNMT, HELZ, CLTA, HNRNPUL1, NUCLEOLIN, RPS2, SOCS6, CEPT1, SRGAP2C, IER5, TACC3, MKI67, SLC20A1, GTF3C6, PCM1, VCPIP1, TREM2, SDCBP, SNAP23, DNAJC13, TMEM160, FAM91A1, CTDNEP1, CCL3L1, CSF2RA, YWHAB, DNMT1, FLI1, TNS3, ATP5MK, SF3B1, PPIB, RC3H1, CD83, SEC61B, CADM1, LPCAT2, S100A10, RTTN, FCGR2A, CIB1, PRDM1, AAK1, EFHD2, GABARAP, PHACTR1, GPX4, IFNAR1, TLR2, YWHAE, CAT, SUSD6, BPTF, ITGB2, SCIMP, ATP6V1G1, FCGR1A, VEGFB, SH3GLB1, SPCS2, KCNAB2, PCF11, CREM, HBEGF, DHRS9, PLP2, PMP22, TMEM127, DUSP11, CAPG, CFL1, H2AZ2, BROX, SMARCC1, ORMDL1, MCM5, LGMN, CDK13, SORL1, PTPRC, UTRN, SNX29, MAN1A1, CTTNBP2NL, QKI, STX7, AGFG1, PSMA6, SH3BGRL3, RPS18, CPVL, ATRX, SOS2, TET2, TANC2, PHF11, ST6GAL1, SUGT1, NME2, OAS2, CST3, MAPK1, ANXA1, BNIP3, ARL8B, LY6E, ADNP, CX3CR1, UQCR11, PNPT1, SIRPA, NABP1, PCNX4, EIF5A, SLIRP, EHD4, LYZ, PRXL2C, SYNGR2, ATP5PF, TSC22D2, MT-ND4, CTSH, PSMA4, TMA7, ALCAM, SMARCE1, CLTC, DICER1, SLC43A2, DYNC1H1, PIAS1, NDUFV2, SAMHD1, CRYBG1, SH3BP2, GAL3ST4, CSTA, HIPK3, MIF, CALR, PTMS, SIVA1, PPP1CA, GUK1, RPL41, RALGDS, CSTB, LRMDA, XRCC5, MARF1, NOL7, GNA13, RBM25, CIRBP, MERTK, PSMB8, TSC22D3, DUSP1, SUGP2, CEP350, TET3, SLC30A1, MYL12A, ARHGAP22, HSD17B4, AZIN1, CITED4, MT3, RPL23A, RAB5C, SP3, PSMC3, TAOK3, SLC8A1, TASOR, APLP2, GET3, PABPC4, ZMYM2, ERP29, PLEKHB2, CKLF, CD9, PBRM1, TOP1, SNRNP25, SELENOW, TOMM5, RBM12, SLC1A5, ERH, LARP1, MGAT5, CD84, GLMP, PEBP1, GPRIN3, DNAJB14, NUP42, SEPTIN9, NDUFB11, OLFML2B, GRINA, PSMB6, LYPLA1, HINT1, CTSA, OLFML3, RASA3, ZNF706, TAL1, TNFAIP8, IFT25, IRAK3, LRRC58, PPIP5K2, ARFIP1, THBD, MT-ATP8, CD68, UBA52, PTPN6, DCPH1, NCOA7, FXR1, ACSL3, RC3H2, IBSP, RTN3, ANKRD22, ANXA11, WTAP, GNAQ, CDV3, ATP2B1, LYSMD2, SNF8, SPG11, B2M, AURKAIP1, KHDRBS3, TRIO, HAMP, APOL6, SCAF11, NDUFB1, MBNL2, OGT, GGCT, MTHFD1L, SRSF5, MOB1A, UBB, KPNA2, MOB1B, NAV3, SCAMP2, SSR4, CD69, TUG1, XPO1, AP2A2, RHBDF2, NUFIP2, LAMTOR2, DNAJA1, RPL10, PARP14, APP, SLC6A6, ADORA3, ACP5, WNT5A, TFDP1, HNRNPA2B1, RSBN1L, M6PR, VAMP8, IFITM3, CCPG1, ZNF292, RPS4X, RB1, RHOA, MAP3K1, MRC1, MDH2, SLF2, ATP5MF, APOC2, ATP2A2, FAR1, RNF149, FNBP1, CCL3, KCNQ3, H4C3, FOSL2, CCDC6, DPYD, HEXB, UNC93B1, DMAC2L, S100A4, GIMAP4, SOCS3, NFE2L1, AHR, TRA2A, ZDHHC12, ISG15, SGMS1, IFNGR1, CHCHD10, CALM3, XRCC6, UCP2, CD81, MYO5A, CTSC, PSMB1, SLC11A1, P4HB, SEC61G, CHORDC1, SLC7A8, ZFAND2A, MACF1, MYO1E, RNF213, TPI1, PTGS2, CD4, ABI3, NDUFC2, CDC42, RGS16, BAX, PLEKHG2, KCNMB1, TLR6, ARRDC3, SNRPD2, DTYMK, SOS1, SMAD4, SLC25A6, IGSF21, ITSN1, BHLHE40, KLF13, FCHSD2, TBXAS1, PABPC1, CBL, MLEC, CLEC5A, ABCC5, ZNRF2, SLAMF8, SLC31A1, DOK1, HNRNPM, TMEM219, USF2, DCP2, RESF1, SPOPL, ENG, CEBPD, CD302, SOD2, CAPNS1, CAPRIN1, BRI3, CTNND1, BTK, KAT6A, DSE, APOE, DENND11, TREM1, TLE5, ASXL2, COA8, IFNGR2, MGAT1, SEL1L, PCNA, IPO7, DNAJB1, FURIN, JUN, STAT2, IKZF1, PLIN2, TRA2B, EIF4G2, INTS6, RPN1, GANAB, HP1BP3, EIF4E, IFI16, STX6, NCOA4, XAF1, PSMD7, ATP6V0A1, SF1, CDKN1A, BLVRA, NEDD8, CXCR4, FOXN3, COLGALT1, LSP1, RGL1, ATP5PD, RASSF8, COMMD6, TAF10, OTULINL, NME4, MZT2B, ARLN, TSPO, ADCY7, TAOK1, GPI, MGST3, AP1S2, CSRNP1, GOLGB1, PDPN, LPP, DUSP6, SPCS3, BAG1, GABARAPL1, LYN, LRRK2, PELI1, DDX60, PARP1, BST2, LAT2, TRPM7, SSB, LILRA4, TMSB4X, ELK4, EMC10, MEF2C, ST14, HMGN1, BBX, PIK3AP1, AXL, RHOBTB3, NAP1L1, PARP9, AREG, CKB, BEX4, DYRK1A, SP110, THBS1, MXD4, GALNT1, RPL30, SPP1, HM13, BNIP3L, RPL7, BIN2, SNX3, EIF2AK2, PHC2, MT-ATP6, SEPTIN7, RPL13A, IL6ST, BMPR2, LRPAP1, PYCARD, HVCN1, SERF2, IQGAP2, CASP4, FCGBP, COX5A, RXRA, SYNCRIP, LITAF, RBM39, CIAO2A, KDM6B, STK17A, PSTPIP2, USP34, GLIPR1, LAMP2, SELPLG, SGPL1, WDR26, TFEC, ANXA2, POMP, ATXN2, PPM1K, MS4A6A, EIF3E, RAP2B, RPL37, LIMD1, TRIP12, CD46, CENPX, JUND, DOCK8, TSPAN14, ADAM28, ACSL4, MED13L, FGL2, ARGLU1, RIGI, JDP2, SYAP1, RREB1, ATF4, CSF1R, ARHGAP24, PDS5B, MAP4K4, LAIR1, HOOK3, RUNX1, TMEM176B, GNG5, ACTN1, ELMO1, ADAR, S100A11, RHEB, FTL, GNAI2, PMAIP1, MDM2, MYCBP2, MMP14, IFNAR2, ARL8A, SIGLEC1, LGALS3, TPR, SLC3A2, PARP11, KANSL1, CTSL, DHX36, RPLP0, TNFSF13B, SNX22, HHEX, PTEN, ELL2, TCN2, DUT, SERPINB1, GLB1, SCYL2, ASH1L, PCNX1, PAFAH1B2, RTF2, H1-10, TSPO2, C1QBP, RPL31, ME2, DRAM1, SETD2, LILRB2, DUSP2, YY1, ARPC2, ELOB, EIF2S2, TCF4, RGS1, ACTG1, MAN2A1, SLC16A3, EIF4A1, H2AC6, CACNA1A, C3AR1, ADM, SESN3, GPR155, H2AC20, ARHGEF2, SALL1, EMILIN2, ADAP2, UBE3A, SEMA4D, PLD4, EP300, TLR1, BRD2, TMEM14C, PPP3R1, TECR, N4BP2L2, IFI44, RPL39, ACTR3, RASA2, BRK1, CD37, COPE, CDC50A, PRKACB, SERPINA1, TOMM6, FUS, SERPINA11, MT2A, HERC4, TRIM14, H1-4, RPS3A, GPR82, TENT5A, C1QA, TTC3, HK2, CCL20, DDX51, SLC43A3, MACROH2A1, COX6C, IDS, ATP6V1B2, SFMBT2, ATP5F1C, ARID1B, STMN1, ADISSP, LTC4S, TM9SF3, GNAS, RPL21, NASP, GGA2, RNASEH2C, CD82, BCAT1, DNAJB6, CD93, APOC1, H1-2, NMI, NFIL3, SPATS2L, TOMM7, SLC5A3, ASAP1, SERPINB6, DDX3X, ZEB2, PTK2B, ATP6V0C, HERC5, ABI1, HSP90AB1, MDFIC, GRK2, TRIB1, TNFSF10, CCDC167, EHBP1L1, GRK3, UBE2V1, CKS1B, FPR3, MAT2A, NME3, ACAP2, GPATCH2L, TBC1D2B, BTG1, MKLN1, PNRC1, SAT1, PNISR, C1orf162, CSNK1A1, UBE2W, MSR1, RAB8A, NCK1, MYLIP, NFAT5, MCL1, FAM162A, RAB13
